Paper: PMC12125403
Source: Rummagene, which extracts columns of genes from supplementary tables. Genes are given as human symbols even where the study used another organism, and not in the table's order.

Column: 41423_2025_Article_1284.nxml-Table_1-Regulators
Genes (14): HSPA13 NCF4 ZC3HAV1 MIOX HECTD3 HAX1 NR1H4 NEDD4 RACK1 PARP1 DDX3X TXNIP USP5 NEK7
